Paper: PMC12419837
Gene lists read by software from the paper's tables and supplementary files (Rummagene). Names were converted to human gene symbols, whatever the organism studied; row order is not kept.

Column: ACEL-24-e70152-s001.xlsx-Sheet_1-Assay
Genes (366): ACTN4 ADA ADAM23 ADGRE2 AGER AGRN AGRP ALDH3A1 AMBN AMN ANGPT1 ANGPTL2 ANGPTL4 ANXA11 AOC1 ARHGEF12 ARNT ARTN ATP5IF1 AXIN1 B4GALT1 BACH1 BANK1 BCL2L11 BCR BID BSG BTN2A1 BTN3A2 C1QA CASP2 CCL11 CCL13 CCL17 CCL20 CCL21 CCL22 CCL23 CCL24 CCL25 CCL26 CCL28 CCL3 CCL4 CCL7 CCN2 CD160 CD200 CD200R1 CD22 CD244 CD276 CD4 CD40 CD40LG CD48 CD58 CD6 CD70 CD79B CD83 CD84 CDON CDSN CEACAM21 CEP164 CHRDL1 CKAP4 CLEC4A CLEC4C CLEC4D CLEC4G CLEC7A CLIP2 CLSTN2 CNTNAP2 COL9A1 COLEC12 CRELD2 CRHBP CRIM1 CRKL CRLF1 CSF1 CSF3 CST7 CTRC CTSC CTSO CXADR CXCL1 CXCL10 CXCL12 CXCL14 CXCL17 CXCL3 CXCL6 CXCL8 CXCL9 DAG1 DAPP1 DBNL DECR1 DFFA DGKZ DNAJA2 DNER DNPH1 DPP10 EDAR EGF EGLN1 EIF4G1 EIF5A ENAH ENPP5 ENPP7 EPCAM EPHA1 EPO ERBB3 ESM1 F2R FABP1 FABP9 FASLG FCAR FCRL2 FCRL3 FCRL6 FGF19 FGF2 FGF5 FIS1 FKBP1B FLT3LG FOXO1 FST FSTL3 FXYD5 GAL GALNT3 GBP2 GLOD4 GMPR GOPC GZMA GZMB HCLS1 HEXIM1 HGF HLA-DRA HLA-E HPCAL1 HSD11B1 HSPA1A ICA1 ICAM4 IDS IFNG IFNGR1 IFNLR1 IKBKG IL10 IL10RA IL10RB IL11 IL12B IL12RB1 IL13 IL15 IL15RA IL16 IL17A IL17C IL17D IL17F IL17RB IL18 IL18R1 IL1A IL1B IL1R2 IL1RN IL2 IL20 IL20RA IL22RA1 IL24 IL2RB IL32 IL33 IL36R IL3RA IL4 IL4R IL5 IL5RA IL6 IL7 IRAK1 IRAK4 ISM1 ITGA11 ITGA6 ITGB6 ITM2A JCHAIN JUN KLRB1 KLRD1 KRT19 KYNU LAIR1 LAMA4 LAMP3 LAP3 LAT LGALS4 LGALS9 LGMN LHPP LIFR LILRB4 LRRN1 LSP1 LTA LTBR LTO1 LY6D LY75 LY9 MANF MAP2K6 MAPK9 MATN2 MEGF10 MEPE MERTK METAP1D MGLL MGMT MILR1 MLN MMP1 MMP10 MPIG6B MVK MYO9B MZB1 NBN NCF2 NCK2 NCLN NCR1 NELL2 NFASC NFATC1 NFATC3 NME3 NPPC NRTN NT5C3A NTF3 NUB1 NUDC OMD OSCAR OSM PADI2 PAPPA PARP1 PCDH1 PDGFB PDLIM7 PGF PIK3AP1 PKLR PLA2G4A PLAUR PLXNA4 PNLIPRP2 PNPT1 PON3 PPP1R9B PRDX3 PRDX5 PREB PRELP PRKAB1 PRKCQ PROK1 PRSS8 PSIP1 PSMG3 PSPN PTH1R PTPN6 PTPRM PTX3 RAB37 RAB6A RABGAP1L REG4 RGS8 ROBO1 SAMD9L SCG3 SCGB1A1 SCGB3A2 SCGN SCRN1 SELPLG SERPINB8 SH2D1A SHMT1 SIGLEC1 SIGLEC10 SIRPB1 SIT1 SKAP2 SLAMF1 SLAMF7 SLC39A5 SMOC2 SMPDL3A SPINK4 SPINT2 SPON1 SPRY2 SRPK2 STX8 SULT2A1 TANK TBC1D5 TFF2 TGFA TGFB1 TIMP3 TLR3 TNF TNFAIP8 TNFRSF11A TNFRSF11B TNFRSF13B TNFRSF13C TNFRSF14 TNFRSF4 TNFSF10 TNFSF11 TNFSF12 TNFSF13 TPP1 TPSAB1 TPT1 TRAF2 TREM2 TRIM21 TRIM5 VASH1 VEGFA VEGFD WAS WFIKKN2 WNT9A YTHDF3

Column: ACEL-24-e70152-s002.xlsx-exercise-Assay; ACEL-24-e70152-s002.xlsx-control-Assay
Genes (356): ACTN4 ADA ADAM23 ADGRE2 AGER AGRN AGRP ALDH3A1 AMBN AMN ANGPT1 ANGPTL2 ANGPTL4 ANXA11 AOC1 ARHGEF12 ARNT ARTN ATP5IF1 AXIN1 B4GALT1 BACH1 BANK1 BCR BSG BTN2A1 BTN3A2 C1QA CASP2 CCL11 CCL13 CCL17 CCL20 CCL21 CCL22 CCL23 CCL24 CCL25 CCL26 CCL28 CCL3 CCL4 CCL7 CCN2 CD160 CD200 CD200R1 CD22 CD244 CD276 CD4 CD40 CD48 CD58 CD6 CD70 CD79B CD83 CD84 CDON CDSN CEACAM21 CEP164 CHRDL1 CKAP4 CLEC4A CLEC4C CLEC4D CLEC4G CLIP2 CLSTN2 CNTNAP2 COL9A1 COLEC12 CRELD2 CRHBP CRIM1 CRKL CRLF1 CSF1 CSF3 CST7 CTRC CTSC CTSO CXADR CXCL1 CXCL10 CXCL12 CXCL14 CXCL17 CXCL3 CXCL6 CXCL8 CXCL9 DAG1 DAPP1 DBNL DECR1 DFFA DGKZ DNAJA2 DNER DNPH1 DPP10 EDAR EGF EGLN1 EIF4G1 EIF5A ENAH ENPP5 ENPP7 EPCAM EPHA1 EPO ERBB3 ESM1 F2R FABP1 FABP9 FASLG FCAR FCRL2 FCRL3 FCRL6 FGF19 FGF2 FGF5 FIS1 FKBP1B FLT3LG FOXO1 FST FSTL3 FXYD5 GAL GALNT3 GBP2 GLOD4 GMPR GOPC GZMA GZMB HCLS1 HEXIM1 HLA-DRA HLA-E HPCAL1 HSD11B1 HSPA1A ICA1 ICAM4 IFNG IFNGR1 IFNLR1 IKBKG IL10 IL10RA IL10RB IL11 IL12B IL12RB1 IL13 IL15 IL15RA IL16 IL17A IL17C IL17D IL17F IL17RB IL18 IL18R1 IL1A IL1B IL1R2 IL1RN IL2 IL20 IL20RA IL22RA1 IL24 IL2RB IL32 IL33 IL36R IL3RA IL4 IL4R IL5 IL5RA IL6 IL7 IRAK1 IRAK4 ISM1 ITGA11 ITGA6 ITGB6 ITM2A JCHAIN JUN KLRB1 KLRD1 KRT19 KYNU LAIR1 LAMA4 LAMP3 LAP3 LAT LGALS4 LGALS9 LGMN LHPP LIFR LILRB4 LRRN1 LSP1 LTBR LTO1 LY6D LY75 LY9 MANF MAP2K6 MAPK9 MATN2 MEGF10 MEPE MERTK METAP1D MGMT MILR1 MLN MMP1 MMP10 MPIG6B MVK MYO9B MZB1 NBN NCF2 NCK2 NCLN NCR1 NELL2 NFASC NFATC1 NFATC3 NME3 NPPC NRTN NT5C3A NTF3 NUB1 NUDC OMD OSCAR OSM PADI2 PAPPA PARP1 PCDH1 PDGFB PDLIM7 PGF PIK3AP1 PKLR PLA2G4A PLAUR PLXNA4 PNLIPRP2 PNPT1 PON3 PPP1R9B PRDX3 PRDX5 PREB PRELP PRKAB1 PRKCQ PROK1 PRSS8 PSIP1 PSMG3 PSPN PTH1R PTPN6 PTX3 RAB37 RABGAP1L REG4 RGS8 ROBO1 SAMD9L SCG3 SCGB1A1 SCGB3A2 SCGN SCRN1 SELPLG SERPINB8 SH2D1A SHMT1 SIGLEC1 SIGLEC10 SIRPB1 SIT1 SKAP2 SLAMF1 SLAMF7 SLC39A5 SMOC2 SMPDL3A SPINK4 SPINT2 SPON1 SPRY2 SRPK2 STX8 SULT2A1 TANK TBC1D5 TFF2 TGFA TGFB1 TIMP3 TLR3 TNF TNFAIP8 TNFRSF11A TNFRSF11B TNFRSF13B TNFRSF13C TNFRSF14 TNFRSF4 TNFSF10 TNFSF11 TNFSF12 TNFSF13 TPP1 TPSAB1 TPT1 TRAF2 TREM2 TRIM21 TRIM5 VASH1 VEGFA VEGFD WAS WFIKKN2 WNT9A YTHDF3
